Paper: PMC6805350
Source: Rummagene, which extracts columns of genes from supplementary tables. Genes are given as human symbols even where the study used another organism, and not in the table's order.

Column: 40246_2019_236_MOESM1_ESM.xlsx-Supplementary_Table_2-Unnamed_22
Caption: siblings and the remaining were distributed between unaffected parents and population controls (Additional file **1**)  Table S1. ROH (n=56) (either overlapping or unique) detected within the exomes of all cases and controls. No ROH detected in the populations controls 7, 8 and 9. Table S2. Variants (n=78) within ROHpro that were HET in all of the unaffected parents and HOM in all of the affected siblings. (0/1 = HET; 1/1 = HOM). Table S2. Variants (n=78) within ROHpro that were HET in all of the unaffected parents and HOM in all of the affected siblings. (0/1 = HET; 1/1 = HOM). Table S2. Variants (n=78) within ROHpro that were HET in all of the unaffected parents and HOM in all of the affected siblings. (0/1 = HET; 1/1 = HOM). Table S2. Variants (n=78) within ROHpro that were HET in all of the unaffected parents and HOM in all of the affected siblings. (0/1 = HET; 1/1 = HOM). Table S2. Variants (n=78) within ROHpro that were HET in all of the unaffected parents and HOM in all of the affected siblings. (0/1 = HET; 1/1 = HOM). Table S3. Variants (n=7) shortlisted based on assessing the allele frequencies (MAF<0.01) in 1KG_all and ExAC_all. The below variants are the only those which were HET in all unaffected parents and HOM in all affected siblings. (XLSX 31 kb)
Genes (47): MUC1, ATP1A2, SMG5, EFNA1, FCRL1, B4GALT3, OR10Z1, NECTIN4, CD5L, IVL, ADAMTS4, PAQR6, ATP1A4, OR10T2, UFC1, PMVK, NES, NDUFS2, HSPA6, NIT1, ADAM15, IGSF9, KCNJ10, PEAR1, PMF1-BGLAP, CHRNB2, KRTCAP2, UBE2Q1, NTRK1, S100A8, CFAP45, IQGAP3, SPRR2D, S100A14, HDGF, TRIM46, ADAR, IL6R, TMEM79, FCRL4, CD1E, OR10J5, PPOX, DEDD, LAMTOR2, SLC50A1, PRCC

Column: 40246_2019_236_MOESM1_ESM.xlsx-Supplementary_Table_3-Unnamed_5
Genes (7): PI4KB, FCRL1, RORC, NECTIN4, NIT1, KCNJ10, FLG2

Column: 40246_2019_Article_236.nxml--Gene_and_description
Genes (8): FLG2, KCNJ10, RORC, NECTIN4, FCRL1, NIT1, HSPA6, PI4KB
